Paper: PMC5037646
Gene lists read by software from the paper's tables and supplementary files (Rummagene). Names were converted to human gene symbols, whatever the organism studied; row order is not kept.

Column: 13020_2016_112_MOESM1_ESM.xlsx-IPA-Gene
Genes (101): HDAC8, PKM, ALDH2, MAP2K1, NAMPT, NR1H4, NQO1, MTAP, ACVRL1, METAP2, PPARD, MDM2, IRAK4, CSNK2A2, ELANE, RXRA, RARA, NQO2, BACE1, CSNK2A1, PPARG, ITGAL, PDK2, THRB, CA1, QPCT, NCOA1, BST1, HSD11B1, PPARA, CHEK1, JAK2, NR1I3, DHODH, MAPK14, SRM, NR3C2, HSP90AA1, ADAM17, NR1I2, REN, TEK, ESR1, F2, MIF, NR1H2, TTK, CDK9, MMP3, FBP1, MMP13, KDR, MMP9, CSF1R, CA9, MAPKAPK2, TGFBR1, CLK3, HPGDS, PLA2G2A, RARG, AKR1B1, EPHX2, FARS2, PGR, ACVR1, HSD17B1, CDK16, LTA4H, IGF1R, FKBP1A, MAP3K9, PDE4B, CYP11A1, GSK3B, AR, PDE4D, LCK, RXRB, HSP90AB1, KIF11, FGFR1, SRC, AMY2A, FLT1, F10, CA7, PIM1, NMNAT3, PIK3CG, CAMK2A, DPP4, MAPKAPK3, CA2, AURKA, PNP, EGLN1, FGFR2, ABL1, MMP12, STK26

Column: 13020_2016_Article_112.nxml--Target
Caption: The Table **3**  Four categories of disease targets of the selected compounds from profilingOsteoporosisABL1ER-αCSF1RMMP3C-srcMMP9MMP13CDK9Prostate cancerHsp90-αMETARRXR-αMMP12MAP2K1Kidney diseasesCA2P450sccMIFsEHPPAR-γKIF11MAPK14CA9Cardiovascular diseasesJAK2F2F10RENCA1LTA4HTHR-βFGFR1PLA2G2AFLT1FGFR2CDK2EPHX2KDRPIK3CGGSK3-βMAPK10NR1H2DHODHPPAR-δPPAR-αNR1H4
Genes (33): FGFR2, JAK2, CDK2, NR1H2, KDR, PLA2G2A, LTA4H, FGFR1, F2, CSF1R, REN, MET, MAP2K1, CDK9, MIF, NR1H4, CA9, F10, ABL1, MMP13, AR, MMP3, DHODH, FLT1, MAPK14, MMP12, MAPK10, EPHX2, MMP9, CA1, KIF11, PIK3CG, CA2
